Source: Rummagene, which extracts columns of genes from supplementary tables. Genes are given as human symbols even where the study used another organism, and not in the table's order.

Genes (14): CCL2, CCL20, EGF, FGF2, HGF, IGF1, IL1B, IL6, MMP14, NGF, PLA2G3, PTGS2, TNF, VEGFA
Column: fonc-11-811486.nxml--Markers

Paper: PMC8859258
